Paper: PMC10257212
Gene lists read by software from the paper's tables and supplementary files (Rummagene). Names were converted to human gene symbols, whatever the organism studied; row order is not kept.

Column: main.nxml--Nearby_gene; mmc1.xlsx-Table2-Association_tests_of_the_SNPs_in_participants_with_NAFLD_and_non-NAFLD1; mmc1.xlsx-supplementary_table_1-Unnamed_2
Caption: the APOC3 gene (rs2854116) was significantly associated with fatty liver disease (P = 0.003; **Table 2**)  Association tests of the SNPs in participants with NAFLD and non-NAFLD1n (XX/Xx/xx)MTHFRLEPRZP4GCKRMERTKIL-1IRS-1PPARγAGTR1DDX60LCD14ADRB2SOD2ADRB3COL13A1TCF7L2LTBP3APOC3PEMTNo geneNCANTM6SF2APOETMC4, MBOAT7PNPLA3SAMM50PARVB
Genes (23): APOC3, MERTK, ZP4, PEMT, SOD2, GCKR, PARVB, DDX60L, LEPR, APOE, LTBP3, MTHFR, COL13A1, CD14, IL1B, TM6SF2, SAMM50, NCAN, AGTR1, ADRB2, PNPLA3, ADRB3, TCF7L2
